Paper: PMC12066993
Source: Rummagene, which extracts columns of genes from supplementary tables. Genes are given as human symbols even where the study used another organism, and not in the table's order.

Column: JEO2-12-e70254.nxml-Table_2-a
Genes (9): PLG, CSF1R, KIT, VCAM1, PDGFA, PROK1, BMP5, FGF4, EGFR

Column: JEO2-12-e70254.nxml-Table_2-SVF
Genes (9): KIT, CSF1R, FGF4, PDGFA, FGF2, EGFR, HGF, BMP5, TIMP2

Column: JEO2-12-e70254.nxml-Table_2-Unnamed_6
Genes (9): KITLG, CCL23, PDGFA, SERPINE1, CCL16, IGFBP3, AGRP, BDNF, ERBB3

Column: JEO2-12-e70254.nxml-Table_3-GEOMEAN; JEO2-12-e70254.nxml-Table_3-BESTKEEPER; JEO2-12-e70254.nxml-Table_3-GENORM; JEO2-12-e70254.nxml-Table_3-Unnamed_7
Genes (5): HPRT1, B2M, ACTB, GAPDH, RPLP0

Column: JEO2-12-e70254.nxml-Table_4-Unnamed_0
Genes (6): CXCL2, IL6, CCL20, IL1B, CSF2, CXCL1

Column: JEO2-12-e70254-s002.pdf-1-CD40
Genes (48): IGFBP3, IGFBP6, TIMP1, EGFR, PGF, BDNF, THPO, FGF7, BMP7, TNFRSF11B, FST, TGFB3, VEGFA, VEGFD, IL13RA2, HBEGF, LGALS7, PROK1, KITLG, AREG, GH1, PDGFA, FGF2, ICAM1, FCGR2B, CTSS, BMP4, CSF1R, EGF, FGF4, IGFBP2, GDF15, BMP5, VEGFC, CCL5, IGFBP1, NGFR, ANGPT1, TGFA, NTF4, GDNF, KIT, IGFBP4, HGF, IGF1, NGF, NTF3, FLT4

Column: JEO2-12-e70254-s002.pdf-2-IL6R
Genes (26): CCL11, TNFRSF17, TNFRSF10C, CEACAM1, PECAM1, TNFRSF21, TNFRSF9, CD14, ENG, PLAUR, TYRO3, TNFRSF14, SELL, FLT3LG, CD40LG, VCAM1, ALCAM, TNFRSF1B, TIMP2, PI3, FAS, LCN2, LYVE1, SELE, ERBB3, MOK
